Paper: PMC4056533
Gene lists read by software from the paper's tables and supplementary files (Rummagene). Names were converted to human gene symbols, whatever the organism studied; row order is not kept.

Column: gb-2014-15-4-r58-S9.docx-0-Gene
Caption: multiple erythroid genes including the globins, ALAS2, and erythroblast membrane-associated protein (ERMAP) (Additional file **9**)  Additional file 9: Table S3Erythroid genes are upregulated upon forced expression of PU.2 in K562 cells. Microarrays were performed on monoclonal K562 cell lines stably transfected with pEF1α-Pu.2 or pEF1α. A selection of erythroid genes that are upregulated >2-fold in cells expressing PU.2 is shown  Click here for file
Genes (15): ALAS2, CD36, ERMAP, FECH, GYPA, GYPB, GYPE, HBA1, HBA2, HBD, HBZ, HEMGN, KEL, RHCE, RHD
